Gene lists read by software from the paper's tables and supplementary files (Rummagene). Names were converted to human gene symbols, whatever the organism studied; row order is not kept.

Genes (95): CASP1, CASP10, CASP14, CASP2, CASP3, CASP4, CASP5, CASP6, CASP7, CASP8, CASP8AP2, CASP9, CSF1R, DHX58, DLC1, DLL4, EFNB2, GATA2, GFI1, HEY2, IFIH1, IFNG, IFNGR1, IFNGR2, IKZF1, IL6R, KDR, MECOM, MYB, NLRC3, NLRC4, NLRC5, NLRP1, NLRP11, NLRP12, NLRP14, NLRP2, NLRP2B, NLRP3, NLRP4, NLRP6, NLRP7, NLRP8, NLRP9, NLRX1, PYCARD, RIGI, RUNX1, SHH, TIPE1, TIPE2, TIPE3, TLR4, TNF, TNFAIP1, TNFAIP2, TNFAIP3, TNFAIP6, TNFAIP8, TNFRSF10A, TNFRSF10B, TNFRSF10C, TNFRSF10D, TNFRSF11A, TNFRSF11B, TNFRSF12A, TNFRSF13B, TNFRSF13C, TNFRSF14, TNFRSF17, TNFRSF18, TNFRSF19, TNFRSF1A, TNFRSF1B, TNFRSF21, TNFRSF25, TNFRSF4, TNFRSF8, TNFRSF9, TNFSF10, TNFSF11, TNFSF12, TNFSF13, TNFSF13B, TNFSF14, TNFSF15, TNFSF18, TNFSF4, TNFSF8, TNFSF9, VEGFA, VEGFB, VEGFC, WNT16, WNT9A
Column: 41467_2023_44251_MOESM4_ESM.xlsx-Fig1-Fig1c
Caption: Source Data

Genes (21): CEBPB, CSF2RB, GATA1, ID3, IFNGR1, IFNGR2, IL1RAP, IL6R, IRF8, MGA, NLRC3, NLRC4, NLRC5, NLRP1, NLRP3, NLRX1, RIGI, SPI1, SPIB, TLR4, TLR7
Column: 41467_2023_44251_MOESM4_ESM.xlsx-sFig10-Supplementary_Fig10a
Caption: Source Data

Paper: PMC10764762
